Source: Rummagene, which extracts columns of genes from supplementary tables. Genes are given as human symbols even where the study used another organism, and not in the table's order.

Genes (315): CCL5, C11orf96, CA2, CAPS, MLPH, CYP26B1, SFRP5, HYAL2, FBLN2, ABL2, PRSS23, KIF19, MYL9, CXCL1, MZB1, SIX3, SEMA3G, ITM2A, FCRL5, ICAM1, SLAMF7, CA4, FCN1, CD83, IFI27, UCP2, CD7, KDM6B, BCL2A1, PRCD, MMRN1, SH2D2A, TYROBP, IHH, IGFBP6, LYZ, CD37, GZMA, SLCO2A1, IRF1, EREG, LPL, ZFYVE16, SFRP4, CCL3, ADGRG6, FCGR2A, ACKR1, IGFBP5, AKAP12, PDE6G, SELE, FN1, CCDC3, NRN1, TNFRSF10D, RAMP3, GNGT1, SAG, CD2, KDR, PRF1, ITGA6, SPARCL1, BGN, FBLN1, MT1G, FXYD1, LY9, ENPP2, AZGP1, CD79A, RGCC, FHL2, C1orf162, GPR183, FOLR2, ARL4C, CD163, FCGR3A, CCL3L1, CST7, PLA2G2A, ZFAND2A, SPP1, CD68, SOD3, FMN1, SLPI, CAVIN2, SYTL3, MT1A, GJC3, BCAS1, C2CD4B, MPZ, PLEK, RHO, TRPM3, PMP2, FGFBP2, RUNX3, PDLIM1, ROM1, LGI4, KLRB1, NKG7, GEM, SOD2, MIA, PIK3R3, PTN, SOX17, IL1R2, EDN1, C1QC, CRISPLD2, SYT1, PTPRC, MYOT, F13A1, CLDN5, ITGB8, MS4A7, EDN3, GPM6B, CD69, RGR, NRL, C1QA, DKK2, CNGA1, GLDN, DUSP2, SH2D1A, DERL3, TNF, LYVE1, SERPINA5, RLBP1, MFAP4, CXCR4, MS4A6A, DCT, PDE6A, PMEL, RGS1, GJA5, TNFRSF13C, PLTP, CLEC14A, RPE65, MS4A4A, SCARA5, CHL1, TNFAIP6, AIPL1, CD48, IL1B, FHIT, EDNRB, CPE, MITF, FCER1G, RTBDN, GZMK, JCHAIN, C1QB, CADM3, SOX7, KCNJ2, CCR7, VPREB3, SYNPR, IGF1, LMOD1, VSIG4, CD3E, CCL20, IGFBP3, KLRD1, VWF, TM4SF18, MLIP, PLLP, SCN7A, JSRP1, IGLL5, SLC39A12, COXFA4L2, SMOC2, HSPA6, PCP4, COXFA4L3, VCAM1, CD247, MAP1B, LTBP2, RP1, ACTA2, RND1, GNLY, PLP1, S100B, MLANA, STEAP4, S100A8, PTGDS, CALCRL, FAM107A, TPM2, ADGRF5, IL32, FRZB, CP, MBP, PLAUR, BANK1, NRXN1, CNKSR3, ALKAL2, MS4A1, RGS5, MYH11, ENG, GPNMB, TRPM1, S100A9, IGF2, TTR, SERPINA1, AQP9, VCAN, EFHD1, CD8A, CCL4, MCAM, ADAMTS4, UNC119, TFPI2, LRAT, IL7R, PLVAP, ISG20, RHOH, NCAM1, GZMH, CYTIP, FABP5, CRX, CD27, CD70, G0S2, AIF1, LMO2, RCVRN, EGFL7, RRAD, DNASE1L3, GNAT1, PLEKHB1, THBD, CITED1, MET, FOSB, RCAN2, NLRP3, MT3, RARRES1, PLAU, LDLR, GJA4, ABCB5, PCOLCE, C1S, CCL19, CDH19, POU2AF1, NRXN3, SERPINF1, STAP1, TYRP1, TNFRSF18, GUCA1A, PKHD1L1, ADIRF, ADH1B, CRYAB, ALDH1A1, AKNA, CD3D, TNFRSF13B, CCL26, ELOVL7, IL1RN, TULP1, GZMB, LTB, BEST1, CD52, PLEKHA5, TM4SF1, TFAP2A, RASSF6, ICAM4, PDE4C, TAGLN, HPGD, HEY1, IL1A, APOD, RBP4, DEPP1, PTPRCAP, DCN
Column: 12974_2020_2010_MOESM6_ESM.xlsx-20200228_Total_markers2-gene
Caption: humans, we re-analyzed a recently published single-cell RNA-seq data set from human RPE-choroid samples [**1**]  Additional file 6: Table S1. Top 20 genes for each cluster from full human choroidal sc-RNA-seq data set. Excel file of gene names, cluster, adjusted p-value (p_val_adj), percent of cells expressing gene (pct.1 = current cluster, pct.2 = all other clusters), fold change (avg_logFC = natural log fold change), and raw p-value (p_val)

Genes (224): RGS13, CCL3L1, VCAN, SLC16A10, MS4A4A, KRT18, PTGS1, FOLR2, CD68, CD7, VSIG4, SLC38A1, IL33R, TPSAB1, F13A1, TSC22D3, IGFBP4, GZMA, TRAT1, OLR1, CCRL2, DERL3, IFITM3, ZNF165, IL1RN, PDLIM1, CTSW, NFKBID, FGFBP2, SLAMF7, ZFAND2A, GPR84, CP, CXCR4, CTSB, CLIC3, GEM, PDE3B, TCHH, CST7, RUNX3, SIX3, TGM2, TMEM176A, IL1B, PTPRCAP, SPIB, CCR7, BCL11B, RAMP3, BASP1, CCL22, FCER1G, GZMB, TNFRSF13B, TTN, ITM2A, C1orf162, GNLY, RASSF6, IL7R, CD27, PRF1, SERPINB2, IGF1, CD69, HDC, BICDL1, JCHAIN, VWF, SAMD3, PLAUR, POU2AF1, C1QA, LY9, ADGRL4, LILRA5, FGR, COXFA4L3, MZB1, TNFAIP2, AREG, GZMM, EREG, KLRF1, CPA3, TNFRSF18, LTC4S, S100A9, IFI27, RAB27B, PTPN22, PTGS2, ENG, CD9, PRSS23, CNOT6L, PLTP, CLEC10A, IL2RB, IL32, TNFAIP6, LTB, GPR34, AQP9, NLRP3, CLEC14A, SH2D2A, CLU, EPAS1, TREM1, CXCL2, FCN1, LEPROTL1, IL1R2, HPGD, ZFP36L2, SLCO2A1, PTPRB, SERPINA1, IGLL5, SYTL3, CXCL3, ZNF331, XCL2, COL18A1, CD8B, CST3, MS4A1, TNF, CXCL8, BIRC3, SPARCL1, PDE4C, CRTAM, SELENOP, SCML4, BANK1, TIMP3, LIFR, FCRL5, SPARC, SH2D1A, FLT1, PNMT, GPR65, ADCYAP1, FCER1A, MS4A6A, GK, IL10, STAB1, AIF1, GZMK, CD3E, DUSP4, STAP1, PLAU, JSRP1, KLRD1, C1QC, HSPA6, MMRN1, PYHIN1, TNFRSF9, ICOS, QPCT, PTPRC, SPOCK2, FFAR2, SOX18, CD2, FMNL1, LILRA3, VPREB3, CCL3, G0S2, CD1C, CSF2RA, CD3G, RNASE1, HPGDS, CD83, MMP9, CD247, S100A12, GBP5, RNASE6, CD14, CD163, APOBEC3A, IL1A, ABL2, TM4SF1, CD70, HSPA1B, CD8A, ZBTB32, DEPP1, LYVE1, CD37, CCL20, TNFRSF13C, PTPN7, AKNA, GZMH, NKG7, TIGIT, STK4, CD300E, KLRB1, CD79A, CCL5, KIT, SLC18A2, BCL2A1, ICAM4, TMEM176B, LILRB2, CLDN5, THBS1, C1QB, CD3D, PMAIP1
Column: 12974_2020_2010_MOESM7_ESM.xlsx-Supp_Table_2_CD45_Markers-gene
Caption: In order to investigate leukocyte heterogeneity, we reclustered the leukocytes (Mac1-3, T, NK, and B1-**2**)  Additional file 7: Table S2. Top 25 genes for each cluster of the leukocytes from human choroidal sc-RNA-seq data set. Excel file of gene names, cluster, adjusted p-value (p_val_adj), percent of cells expressing gene (pct.1 = current cluster, pct.2 = all other clusters), fold change (avg_logFC = natural log fold change), and raw p-value (p_val)

Genes (795): HSPG2, PPIF, STX11, NCKAP1, SORL1, PTGER4, MAP2K3, HAPSTR1, GLUL, NDRG1, TRAF4, NME1, CLEC4E, CLK1, NCOA7, SLC25A44, CD83, ARHGAP18, CD58, RBBP6, CRIP2, CD9, ARL4A, MAF, TET2, PDE4C, LPXN, KHDC4, THSD7A, PHACTR1, ITM2A, CLEC12A, A2M, S100A12, TNIP3, PPP1R15B, AKAP13, RAMP3, EMP2, TMED9, SELL, BCL2, MX2, GEM, SATB1, MYO1G, LPCAT1, FOSL2, NFE2L2, CALD1, ZFX, CRIP1, SERPINB8, ARL2, MCL1, TMEM120B, TMEM176B, SH3BGRL2, LGMN, ZNF292, PCDH17, TMEM273, VWF, EZR, SLC25A37, CFI, AKAP9, TRIP10, CAMSAP2, LILRB1, HSBP1, PLSCR4, PLD4, GBP2, SLC2A1, KDM6B, GALNT15, LAMB2, HYAL2, PDE4DIP, RBP7, FLNA, SLC7A5, CLN8, BTNL9, EPB41L4A, CCL4, RGS2, ZEB1, ADGRL4, PTGER2, ARHGEF12, SPI1, IDH1, SLC1A3, THAP2, SIK3, NR4A3, CREG1, SHANK3, CD52, MGAT1, MYO9B, FLNB, PLAT, SIX3, MMP9, SDC4, UTRN, TCOF1, ABCA1, CYLD, FOSB, MS4A4A, IL1A, MMRN2, PPIB, TMEM176A, PLAUR, WDR74, MYADM, MIDN, CD34, SIPA1L1, LCP2, TLE4, CD44, TRIB1, C1QA, BLTP1, ZBTB43, DUSP4, CXCR4, HEG1, GPCPD1, TSPAN4, IL1R1, NUMB, NPDC1, FAM107A, TNFAIP8, TUBB, TEK, TNF, IL10RA, PAPSS2, MXD1, CCL20, SLAMF7, TINAGL1, HIPK3, SLC38A2, MYCT1, FGR, PDLIM1, PTPRG, C19orf38, DIPK2B, SKIL, RBM47, SELENOP, SPAG9, ARL5B, PROCR, VCAN, TUBA1B, NFAT5, STARD8, LILRA3, EIF5A, SRSF5, KMT2A, PHACTR2, ERN1, PAG1, MYO10, ZC3H12A, GPBP1, RHOF, CSRNP1, DMXL2, CLU, TGFBR2, GSN, IRAK2, ISG20, RAB13, TANK, PNISR, MRC1, HBP1, POLR2L, CCRL2, ARHGAP29, PLPP1, AFDN, MAP3K20, EPAS1, PTGES, DST, GPR132, CHMP1B, ADAM17, JMJD1C, CD1E, LDB2, SYNE1, PALMD, VCAM1, STK10, ARHGEF2, ZBTB7A, FMO2, NDRG2, WWTR1, SPRY1, LYN, COL4A1, LFNG, RALGDS, ENG, VAMP8, MSR1, ANPEP, IGFBP7, SPARC, CP, PRSS23, F13A1, NOTCH2, ZFC3H1, IRF7, TNFSF14, SLC16A6, ADAM28, ADGRG1, MCF2L, PKHD1L1, TNFSF9, PURB, ODF2L, SLC6A6, CHD1, BHLHE40, TMEM70, AP2S1, IL1R2, SOCS3, GIMAP7, TCIM, OLR1, TSC22D2, NHERF2, BACH1, ITGA5, KLF10, SLC2A6, CSGALNACT2, CYTH1, NFIA, RAPGEF1, ZNF37A, HIF3A, TPRA1, LRRC32, RASIP1, IGFBP3, CDA, UGCG, RAB11FIP1, MAFG, TNFRSF1B, CTSD, LRRFIP1, LY6K, AGFG1, TFPI, RDX, SERPINA1, FNBP1, TJP1, ZFYVE16, ATP2B1, HCK, SRGAP1, SERPINB2, RELB, ZEB2, AHR, TXNIP, RBMS3, IRF4, EFNB2, FOXC1, TAMALIN, EFEMP1, SAV1, SDF2L1, REV3L, SAP30, ANKLE2, RUNX1T1, NUFIP2, AHNAK, GYPC, CD36, HMOX1, CCNL1, FMNL1, EPC1, ALPL, BCL2A1, IFI30, PLAC8, ESAM, S1PR1, CSF2RA, PDIA6, CD81, RHOB, ITIH5, EMCN, SCN1B, ZFAND5, CD74, ABCB1, RAPGEF5, SPIB, PDE4D, NBN, TCN2, PLVAP, PMP22, PPP1R15A, DENND4A, GPX1, TP53BP2, ACKR3, CTNNAL1, PRRC2C, ITGAX, ARID3A, PLD3, TIMP1, RPS4Y1, ZBTB1, GBP1, PTX3, TNFAIP2, CST7, FCGR1A, KLF2, EREG, NPC2, STMN1, EIF1B, CD14, IFITM3, DENND5A, STC1, HES4, SYNE2, PHLDA1, RRBP1, CHD2, CD163, LTA4H, ZBTB16, DNASE1L3, DDX3X, SGK1, EDN1, CPPED1, KYNU, GK, FCGR2B, SOD2, PIK3C2A, VMP1, RNF144B, GNG11, ANKRD12, C3AR1, BAZ1A, NFKB2, SPHK1, NPL, AQP9, NR2F2, TNIP1, SPARCL1, IL6R, LDLRAD4, AGTRAP, ECE1, DUSP5, CPEB4, LAMP1, WTAP, GPR34, IL6ST, PTPRM, MAP4K4, KLF9, VWA1, RGS1, CD300E, SQSTM1, CLEC14A, CRIM1, TEX14, ITGA10, IL4I1, NNMT, TAOK3, APOBEC3A, HNMT, EIF2AK4, APOLD1, TCHH, TNFRSF10B, MANF, FOLR2, CSTA, PDK4, PKIB, CALM3, PHF20L1, RILPL2, ARL4C, PDE4B, TIMP3, DUSP6, LHFPL6, SFMBT2, PEBP1, RUNX3, THBD, PIK3R3, FOLR3, TREM1, ECSCR, CAV1, UBE2J1, RGCC, COL8A1, KMO, CNN3, PTMS, LILRA5, AKAP12, SLCO2B1, PRKAG2, CCL3L1, HIVEP1, KDR, PDIA4, AREG, EFNA1, MRTFB, RB1CC1, MAP3K8, ANKRD11, MAFF, LEPR, GPR183, RANBP2, INSR, CD209, GBP4, SMCHD1, GIMAP4, ADGRF5, PTPRC, SLC25A19, EIF4E, DAB2, FOXO3, S100A10, FCER1A, TUT7, BMPR2, C1orf162, PTPRE, TNFRSF10D, NR4A1, CDH5, FERMT2, PSIP1, NR4A2, INTS6, ZNF503, SMAD6, RASGEF1B, SMAD7, MAP3K2, FCGR3A, NXN, RAPGEF2, PCF11, CPLX1, THBS1, KCNE1, CD70, TM4SF1, FCN1, MMRN1, PTGS2, ATP1B1, NRIP1, CAVIN1, PPP1R14B, HEXIM1, ICAM5, TCEAL4, MBP, PHLDA2, SLC16A10, TRAF1, ZBTB38, IL1B, IGSF6, FAM133B, OTUD1, SNX3, LIMCH1, ATP13A3, ARID4B, ROBO4, WARS1, P4HB, ACSL1, NABP1, VEGFB, RIPOR2, CXCL8, GJA1, SLC43A2, IFITM1, SPTBN1, ADGRE2, OGFRL1, FFAR2, RETN, LILRA2, EDEM1, ABL2, FAM107B, REL, MAST4, N4BP1, RBBP8, RALA, CCDC71L, WSB1, LYVE1, ICAM4, CD59, CLEC10A, BCAS2, CFP, PLBD1, USP53, ITGA6, PTPRB, PIM3, SLA, MACF1, ICAM1, PARVB, CCL22, CDKN1A, NBPF10, BLVRA, SRPX, LSP1, MCTP1, MFSD2A, TNS2, PPFIBP1, DLL4, FNIP2, MTUS1, PDE4A, IL1RN, SOX7, NFKBID, MCEMP1, TIPARP, C1QC, ADGRG6, APP, CFD, DYNC2I1, VSIG4, RYBP, CPD, AFF4, ZBTB10, BIRC3, KBTBD6, MARCKSL1, DOT1L, TNFAIP6, FBP1, ID1, CCL3, GLS, PYGL, S100A8, CNIH4, PADI2, MSRB3, LIMS1, CYP26B1, ZNF638, RELT, MTMR4, CDC42EP3, IRAK3, GCH1, STXBP2, KLF6, JAML, RFLNB, ABCG2, PTGDS, SLC2A3, SLCO2A1, NKG7, HMGN1, DOCK9, NXF1, S100A9, PLEK, CSF3R, ITGA1, SESTD1, NEDD9, CCR7, TCF4, ZNF267, CLTA, IQGAP1, CEP170, LDLR, MPZL2, SOS1, CLDN5, PMAIP1, DDX3Y, AKT3, NRP1, AKR1B1, MECOM, INSIG1, TSC22D1, TRA2A, FGD4, TNFAIP3, GIMAP5, MIF, TGFBR3, PLK3, SNX6, CDC42EP2, FPR1, CYYR1, CALCRL, SRM, DUSP2, POLR2A, CFLAR, CD48, BCAM, EFNB1, FRYL, DNAJA4, VEGFA, CD55, CAV2, B3GNT5, PCMTD1, SPEN, LIFR, SNN, DNAAF1, MYLK, CD40, B4GALT5, ATF5, HES1, JOSD1, KCNN4, NKTR, NRARP, LIMS2, PPP1R10, F3, ADAMTS1, GCA, MALT1, HOMER3, SMG1, NFIB, DEPP1, PNPLA8, GRB10, CD84, IFI27, KMT2E, NCF4, IGFBP4, EGFL7, MCOLN2, ACVRL1, NFKBIZ, RASGRP3, RIPK2, IER5, CFH, NLRP3, UBE2D1, TGM2, PODXL, LUZP1, PELI1, RNF19B, CHST11, MT1X, BLVRB, C1QB, FLT1, RSRP1, SHROOM4, STAB1, FPR2, COXFA4, PFKFB3, PREX2, PLTP, JARID2, MAT2A, BANP, RNASE1, PLAU, IL10, ADIRF, CD320, LRG1, NRP2, PTPN1, OSMR, CAVIN2, STK4, SELP, PSEN1, CCN1, JAM2, OSM, C9orf72, OXSR1, G0S2, EHD1, ERG, ETV3, FBLN2, TNFSF10, NFKB1, PKP4, BASP1, AGO2, LILRB2, COL18A1, SERPINB9, CCND2, SLC11A1, GPR157, ACKR1, NES, ALOX5AP, CYB5D1, CCDC88A, LMNA, COXFA4L3, MAPK6, GPATCH2L, CHST7, STAG2, NCR3LG1, SOX18, CRELD2, CD1C, CTSC, PDGFB
Column: 12974_2020_2010_MOESM9_ESM.xlsx-MacSubset_Markers-gene
Caption: Finally, we performed differential expression analysis on each macrophage subset (Table S**4**)  Additional file 9: Table S4. List of differentially expressed genes between macrophage subtypes. Excel file of gene names, cluster, adjusted p-value (p_val_adj), percent of cells expressing gene (pct.1 = current cluster, pct.2 = all other clusters), fold change (avg_logFC = natural log fold change), and raw p-value (p_val)

Genes (381): CXCL8, GBP1, ISG20, CLEC12A, GPR132, MAP3K8, PLEK, EHD1, MANF, GK, NBPF10, SORL1, LPCAT1, PNISR, TIPARP, PLAC8, TSC22D2, LYVE1, PPIF, APOBEC3A, FMNL1, PNPLA8, PRRC2C, PEBP1, PHACTR1, CRIP1, RELB, IFI30, NFKBIZ, HES4, JARID2, ARL4A, SQSTM1, PHF20L1, RASGEF1B, JMJD1C, MT1X, CCL20, KMO, MYO1G, RILPL2, OLR1, POLR2L, NABP1, MAP3K20, SPAG9, INTS6, MS4A4A, SNX3, MAPK6, HAPSTR1, CD48, PTPN1, CHD2, PTPRC, DAB2, SIK3, JOSD1, CCL3L1, SAV1, ICAM1, JAML, LRRFIP1, PIM3, NR4A1, AQP9, BASP1, LSP1, VCAN, RELT, COXFA4, NUMB, DDX3X, IFITM3, AP2S1, GPR34, GBP2, CD209, KYNU, GYPC, PLK3, PDK4, THAP2, FOLR2, NBN, ABL2, CD81, SLC7A5, C1QA, NLRP3, SERPINB8, ADGRE2, ETV3, TANK, RSRP1, SOD2, DUSP6, IL1RN, ARL5B, FOSB, LPXN, IRAK2, SESTD1, NFE2L2, STX11, FNIP2, CFP, KLF6, TNFAIP2, NDRG1, LILRB1, TRAF1, DUSP5, OSM, IL10, TNIP1, CCDC71L, CSRNP1, LDLR, KHDC4, PELI1, RAB11FIP1, SLC25A37, MXD1, STAG2, TXNIP, DUSP2, TNFSF14, SLC2A3, AKAP13, RBBP6, PLAUR, PSEN1, LIMS1, IRF7, CHMP1B, EZR, PFKFB3, TMEM176A, SIPA1L1, ANKRD11, MYO9B, VMP1, SMG1, RIPK2, ZBTB10, HEXIM1, SOCS3, ITGA5, CD44, TMEM176B, CD83, POLR2A, NCR3LG1, SGK1, ARID4B, SERPINB9, SLC6A6, RIPOR2, TEX14, VEGFA, KLF10, LILRA5, GPBP1, CDC42EP3, CYLD, BLVRB, NOTCH2, CHD1, TET2, AHNAK, TNFAIP3, NRIP1, TAMALIN, ZBTB43, HIVEP1, LCP2, IER5, IL1R2, ANKRD12, DMXL2, IL1B, MGAT1, TRA2A, BIRC3, DDX3Y, KDM6B, EREG, SLCO2B1, REV3L, ZFX, IGSF6, N4BP1, GPATCH2L, ANKLE2, MCEMP1, BHLHE40, WSB1, CD52, ABCA1, KMT2E, BACH1, CYTH1, AFF4, CPEB4, RNF19B, MCL1, TNFRSF10B, EDEM1, RNASE1, RYBP, NR4A2, ZFAND5, HBP1, PDE4B, CD300E, PTGER2, B3GNT5, MIDN, PDIA4, RAPGEF1, REL, TNFRSF1B, CCL4, PAG1, MAP4K4, SELENOP, MAP2K3, NR4A3, PURB, STK10, MARCKSL1, MACF1, PDIA6, TLE4, CLTA, CDKN1A, FGD4, CCDC88A, RASGRP3, SKIL, C1orf162, PTGS2, SNN, PPP1R15A, RAPGEF2, IRAK3, TNF, PMP22, C1QB, PLTP, SELL, TNIP3, NPC2, VAMP8, F13A1, PTPRE, CCNL1, SLAMF7, GLS, TREM1, PPP1R10, BAZ1A, WTAP, ERN1, IL6R, TAOK3, NFKBID, PHLDA1, THBD, RGCC, RALGDS, UBE2D1, ZC3H12A, AKAP9, FFAR2, SAP30, AREG, FGR, ZEB2, FAM133B, RGS2, ATP2B1, NUFIP2, KCNE1, SDC4, FOXO3, SLC2A6, RBBP8, RBM47, DNAJA4, MAFG, OTUD1, CD55, C9orf72, IQGAP1, NFKB1, WARS1, CCRL2, CSF3R, ZBTB1, FCN1, PTX3, S100A12, EPC1, ZFYVE16, ARHGEF2, TNFAIP6, NFAT5, MFSD2A, DENND5A, PHLDA2, CD58, TUBB, TP53BP2, LILRB2, PRKAG2, PLD3, PAPSS2, GPCPD1, CSGALNACT2, FLNA, TUBA1B, PCF11, FAM107B, MAFF, S100A10, SRSF5, ADAM17, TRIB1, G0S2, LFNG, IL10RA, PMAIP1, SFMBT2, MYADM, SLC43A2, ITGAX, ZNF267, GPX1, RNF144B, RB1CC1, AHR, ALOX5AP, PDE4DIP, NXF1, TUT7, GCH1, MALT1, CCL3, SMCHD1, SLC38A2, SERPINB2, PPP1R15B, ZBTB7A, MCTP1, ICAM4, LILRA3, DOT1L, NFKB2, MAP3K2, CLK1, C1QC, LTA4H, VSIG4, B4GALT5, INSIG1, IL1A, OXSR1, DNAAF1, CFLAR, COXFA4L3, BCL2A1, PPIB, CYB5D1, AKR1B1, TNFAIP8, ZFC3H1, ATP13A3, MBP, FOSL2
Column: 12974_2020_2010_MOESM9_ESM.xlsx-Mac-A-gene

Genes (231): RRBP1, BCAM, FAM107A, ZNF503, IGFBP7, CAV1, DEPP1, GRB10, PPFIBP1, TNFRSF10D, PKP4, MSRB3, ARHGAP29, SOX7, THSD7A, PIK3R3, UTRN, TIMP3, ADAMTS1, NXN, ABCB1, TM4SF1, TNS2, SOX18, CPLX1, PKHD1L1, LEPR, PRSS23, TGFBR3, DYNC2I1, LIMS2, SH3BGRL2, ACKR3, CCN1, TJP1, ITGA6, CAV2, PSIP1, GIMAP5, IFITM1, PTPRB, EMCN, SELP, COL18A1, MECOM, TGFBR2, LIMCH1, TCF4, ZNF37A, FLNB, AKT3, NDRG1, DOCK9, ITIH5, CLEC14A, EFNB1, NCOA7, MMRN2, MYLK, ODF2L, STC1, PLPP1, BMPR2, PHACTR2, PLVAP, PROCR, MCF2L, PLAT, FRYL, PTGDS, CFH, CAVIN2, SMAD6, TCIM, SYNE1, HEG1, ABCG2, GJA1, DNASE1L3, HIPK3, PTPRG, BLTP1, EPAS1, ADGRG6, NR2F2, OSMR, WWTR1, EPB41L4A, GNG11, ZBTB16, CP, SPEN, HES1, LDB2, ADGRL4, MPZL2, CNN3, NES, PCDH17, MYO10, MACF1, PDLIM1, IGFBP3, APP, FMO2, COL8A1, RBMS3, ROBO4, ZBTB38, FLT1, AFDN, MTUS1, HSPG2, COL4A1, SIX3, GBP4, TSC22D1, HIF3A, ZEB1, CRIM1, RAPGEF5, NRP1, PALMD, LAMB2, LRRC32, INSR, PLSCR4, EFNB2, MYCT1, LUZP1, NHERF2, EGFL7, ADIRF, ITGA10, SPARC, ZNF638, ZNF292, TGM2, CTNNAL1, SMAD7, CYP26B1, SOS1, ID1, FOXC1, HYAL2, CALD1, FBLN2, EFNA1, SPARCL1, SRPX, NKTR, DLL4, RUNX1T1, SYNE2, SHROOM4, NEDD9, ADGRF5, CD320, CLU, GALNT15, TFPI, SPTBN1, RASIP1, CALCRL, TEK, CRIP2, LIFR, CDH5, S1PR1, IFI27, GIMAP7, PREX2, EDN1, VCAM1, IGFBP4, BTNL9, IL6ST, NCKAP1, ADGRG1, ERG, CD59, EFEMP1, ENG, NFIA, ESAM, ITGA1, STARD8, PTPRM, CFI, ITM2A, VWA1, RAMP3, LHFPL6, KDR, NNMT, KMT2A, ALPL, ACKR1, SHANK3, AKAP12, DST, DIPK2B, PCMTD1, CAMSAP2, CAVIN1, A2M, ECSCR, SLCO2A1, SLC2A1, NFIB, PIK3C2A, TNFSF10, EMP2, FERMT2, MMRN1, KLF9, MAST4, CD34, CLDN5, MRTFB, PODXL, APOLD1, JAM2, ARHGEF12, CYYR1, NPDC1, ACVRL1, TINAGL1, VWF, RDX, SPRY1
Column: 12974_2020_2010_MOESM9_ESM.xlsx-Mac-B-gene

Genes (173): C1QA, EREG, STX11, LDLR, G0S2, CDC42EP3, GCH1, LYVE1, PARVB, PTGES, BCL2A1, TXNIP, MRC1, PDK4, SLC16A6, DAB2, NDRG1, CD300E, TNFAIP6, CDC42EP2, AQP9, PMP22, TUBA1B, C1QB, FOLR2, SERPINB8, GK, MT1X, PHLDA1, SLCO2B1, SELL, ATP2B1, USP53, WARS1, PLTP, TMEM70, SELENOP, VCAN, CHST7, EHD1, CD55, PHF20L1, CLEC12A, PIM3, ALOX5AP, ARL2, FCN1, CD52, IL1RN, CD81, PLD3, ZEB2, FGR, NKG7, CD36, SLC2A3, DNAAF1, HMGN1, PDIA4, PEBP1, FPR2, SERPINB2, PTGER2, CD59, MCEMP1, SLC25A37, SERPINA1, MAF, PLAU, HES4, FAM107B, ECE1, STMN1, CCRL2, PTX3, SAP30, RFLNB, OLR1, LGMN, TMEM176A, ADAM17, IFI30, RETN, CCDC71L, GBP1, CDA, CCL20, CSTA, MSR1, TUBB, B4GALT5, WTAP, C1QC, CPD, RIPOR2, FOLR3, EIF1B, S100A12, F13A1, TMEM176B, LTA4H, APOBEC3A, RHOB, ARL4C, PAG1, TIMP1, RGS1, LILRA3, TSPAN4, MX2, PDE4D, PTPRC, CRIP1, MARCKSL1, MAP3K20, ICAM1, FFAR2, RIPK2, RNF19B, ANPEP, DMXL2, FLNA, RGS2, ITGAX, VEGFB, SFMBT2, GPR34, A2M, ARHGAP18, PTMS, GSN, DUSP6, NUMB, BIRC3, SRM, AKR1B1, IGSF6, LIMS1, LILRB1, SLC43A2, SLC2A6, PLAC8, LILRA5, LYN, C19orf38, PPP1R14B, UBE2D1, STXBP2, ZBTB43, GPCPD1, RNASE1, F3, TREM1, TCEAL4, CFP, UBE2J1, ABCA1, LILRB2, ADGRE2, LPCAT1, LILRA2, MYO1G, CD74, PLBD1, NLRP3, CPPED1, LRG1, BACH1, PLK3, CD48, VSIG4, LFNG, FBP1
Column: 12974_2020_2010_MOESM9_ESM.xlsx-Mac-C-gene

Genes (48): NR4A2, NFKBIZ, PDGFB, NFKBID, SGK1, NFKB1, NR4A1, PDE4C, GEM, RALGDS, FOSB, ICAM5, CCNL1, EIF4E, SLC16A10, HEXIM1, TNFAIP3, KDM6B, CYB5D1, DNAJA4, S100A8, KMO, RAPGEF2, FCN1, MTMR4, PTGS2, NRP2, PPP1R10, INTS6, NR4A3, TEX14, WDR74, ICAM4, SESTD1, ABL2, TCHH, S100A9, TNFAIP2, KBTBD6, SLC25A44, NUFIP2, TNF, STAB1, SIPA1L1, NXF1, WSB1, INSIG1, CD52
Column: 12974_2020_2010_MOESM9_ESM.xlsx-Mac-D-gene

Genes (198): HMOX1, ACSL1, RPS4Y1, AQP9, CXCR4, CCL3L1, AGFG1, DENND4A, CD14, DUSP4, MAP4K4, CHST11, MBP, LY6K, SLA, LPXN, CLN8, TCOF1, SPAG9, RUNX3, FCGR1A, CD70, BIRC3, P4HB, CNIH4, ETV3, RASGRP3, IL1R2, PKIB, EDEM1, RAPGEF1, MT1X, FCER1A, AP2S1, TPRA1, CD9, CD1E, HNMT, G0S2, HSBP1, KMT2E, LDLR, SERPINB9, FOLR2, SATB1, STK4, CLTA, CCR7, EIF2AK4, PLD3, GIMAP4, STAB1, CST7, REL, RANBP2, PLTP, LILRA5, BLVRA, IL1R1, MCOLN2, VEGFA, VCAN, AGTRAP, MS4A4A, TMEM120B, RAB11FIP1, UGCG, MAFF, CDC42EP3, CD40, PLAU, CALM3, GPR183, DDX3Y, INSIG1, GPR132, CCND2, NCF4, BLVRB, TMEM176A, OGFRL1, CTSC, RHOF, TUBA1B, GLUL, ATP1B1, KCNN4, TRAF1, FNBP1, SPHK1, HCK, GPR34, PTGER4, CHD2, MMP9, LYVE1, BCL2, DNAAF1, GPR157, IL1A, TNF, RALA, SRGAP1, FCN1, PDE4A, AGO2, JAML, LSP1, MALT1, SELENOP, PLD4, LDLRAD4, RBP7, SLC1A3, FPR1, GCA, NDRG2, C1QC, TCN2, CD1C, HOMER3, TMEM273, S100A9, IRF4, CD84, CEP170, CFD, TNFSF14, RNASE1, NR4A3, INTS6, FCGR2B, MANF, MAF, BANP, RGCC, FCGR3A, BASP1, LAMP1, SPIB, EZR, ATF5, DMXL2, BCAS2, TNFAIP8, REV3L, IDH1, TRAF4, PDIA6, CLEC4E, SLC11A1, TNFAIP6, CLEC10A, SNX6, C1QB, CD300E, PADI2, DAB2, TAMALIN, THBS1, F13A1, RBBP8, PYGL, TCHH, PDK4, CD163, AREG, SDF2L1, HEXIM1, NFKBID, TMEM176B, C3AR1, SLAMF7, PHACTR1, DUSP5, NRARP, NPL, PDIA4, CTSD, TXNIP, S100A8, COXFA4L3, SGK1, MAT2A, CFLAR, ARID3A, PDGFB, C1QA, CCL22, LMNA, NFKB1, TNFSF9, IL4I1, RGS1, CSF2RA, TRIP10, SLC25A19, ADAM28
Column: 12974_2020_2010_MOESM9_ESM.xlsx-Mac-E-gene

Paper: PMC7666512
